Source: Rummagene, which extracts columns of genes from supplementary tables. Genes are given as human symbols even where the study used another organism, and not in the table's order.

Genes (16): COL2A1 CREBBP FGFR2 FGFR3 GLI3 HDAC8 OFD1 PAX1 PAX3 PORCN RUNX2 SHH TBX1 TCOF1 TWIST1 TXNL4A
Column: JFMPC-9-1825.nxml--Gene
Caption: and development of the nose and associated maxillary hypoplasia is seen in Binder's syndrome [**Table 1**]  Syndromes having nasal deformities and the associated genesFGFR2FGFR1, FGFR2LMNA (LMNA encodes laminins A and C, which are the main components of intermediate filamentous lamina, function as a structural support, and are essential for DNA replication and mRNA transcription.)TCOF1PAX3FRAS1,FREM2,GRIP1 (present in basement membrane and have role in epithelial mesenchymal interaction)RUNX2PITX2, FOXC4PORCNPAX1GLI3*SHHCREBBPOFD1HDAC8JAGGED1, NOTCH2SPECC1L (interaction with actin cytoskeleton and microtubules and has a role in migration and adhesion of facial processes)MID1 (microtubule associated protein and responsible for microtubule dynamics)TXNL4ATWIST1FGFR3COL2A1TBX1

Paper: PMC7346930
